Paper: PMC11544529
Source: Rummagene, which extracts columns of genes from supplementary tables. Genes are given as human symbols even where the study used another organism, and not in the table's order.

Column: ol-28-06-14743.nxml-Table_I-Unnamed_2
Genes (19): CYLD MINDY1 UCHL3 UCHL5 USP10 USP13 USP16 USP17L2 USP19 USP21 USP22 USP25 USP26 USP28 USP34 USP39 USP43 USP7 USP9X

Column: ol-28-06-14743.nxml-Table_I-Unnamed_4
Genes (9): AKT1 AR CTNNB1 EZH2 MDM2 MYC PTEN TNKS YAP1
